Paper: PMC8739227
Gene lists read by software from the paper's tables and supplementary files (Rummagene). Names were converted to human gene symbols, whatever the organism studied; row order is not kept.

Column: Data_Sheet_1.docx-0-Antigen
Caption: was performed with multifiber strands to mimic the application scenario. Stress/strain curves were generated (**Supplementary Figure 2**)  Click here for additional data file
Genes (5): NT5E THY1 PTPRC CD44 PECAM1
